Paper: PMC3063001
Source: Rummagene, which extracts columns of genes from supplementary tables. Genes are given as human symbols even where the study used another organism, and not in the table's order.

Column: v1.xml-Table_1-Gene_symbol
Genes (8): CD2 CD3D CD3E CD3G CD6 CXCL8 DECR1 PTGS2
